Paper: PMC12356885
Source: Rummagene, which extracts columns of genes from supplementary tables. Genes are given as human symbols even where the study used another organism, and not in the table's order.

Column: 41420_2025_2676_MOESM1_ESM.docx-0-Variable
Genes (32): AXL BAP1 BARD1 BAX BCL2 BCL2L11 BCL6 BIRC5 CASP8 CD274 CD44 CDH1 CFLAR CTLA4 CXCR4 EPCAM EPHB2 EPHB4 ERBB3 FGF2 FGFR1 FN1 HIF1A MMP9 PDCD1LG2 PDGFRB SMAD2 SMAD4 SOX10 TNC TP53 ZEB1
